Paper: PMC8202205 (part 2 of 10)
Gene lists read by software from the paper's tables and supplementary files (Rummagene). Names were converted to human gene symbols, whatever the organism studied; row order is not kept.

Column: NIHMS1706275-supplement-Table_S1.xlsx-iPSC_D0_-_Mesend_D2-SYMBOL
Caption: the differentiation process by an assay for transposase accessible chromatin with high-throughput sequencing (ATAC-seq) (**Table S1**)
Genes (2421): A2ML1, AARD, AASDHPPT, AASS, ABCA8, ABCA9, ABCC4, ABCC9, ABCE1, ABI1, ABI3BP, ABLIM1, ABRA, ABRACL, ABRAXAS1, ABTB2, ABTB3, ACKR1, ACKR3, ACSL5, ACSL6, ACTBL2, ACTL7B, ACTL8, ACTRT1, ACVR1, ACYP2, ADAD1, ADAM20, ADAM22, ADAM29, ADAM9, ADAMTS1, ADAMTS17, ADAMTS18, ADAMTS19, ADAMTS3, ADAMTSL1, ADARB1, ADCY1, ADCY2, ADCY8, ADD1, ADD3, ADGB, ADGRA3, ADGRB2, ADGRB3, ADGRF1, ADGRL2, ADGRL3, ADGRL4, ADGRV1, ADH1B, ADH1C, ADK, ADRA1A, ADRA2A, ADRB2, AFAP1, AFAP1L2, AFF2, AGAP1, AGBL1, AGBL4, AGMO, AGR2, AGR3, AGTPBP1, AGTR1, AHCYL1, AHI1, AHR, AIG1, AIMP1, AJAP1, AK4, AKAIN1, AKAP12, AKAP13, AKAP19, AKAP7, AKIRIN2, AKTIP, ALDH1A1, ALDH1A2, ALDH1A3, ALDH1B1, ALDH1L2, ALDH8A1, ALG10B, ALG14, ALK, ALOX5AP, ALPG, ALPK2, ALPP, ALX1, AMOT, AMOTL1, AMY1A, ANGPT1, ANGPT2, ANK2, ANK3, ANKEF1, ANKFN1, ANKH, ANKK1, ANKRD22, ANKRD30A, ANKRD44, ANKRD46, ANKRD50, ANKRD6, ANKRD7, ANKS1B, ANO3, ANO4, ANO5, ANO6, ANXA1, ANXA10, ANXA13, ANXA5, AOAH, AOPEP, APBB2, APCS, APLNR, APMAP, APOB, APP, AR, ARAP2, ARB2A, ARF1, ARFGEF1, ARG1, ARHGAP10, ARHGAP15, ARHGAP18, ARHGAP20, ARHGAP22, ARHGAP24, ARHGAP42, ARHGEF10, ARHGEF26, ARHGEF28, ARID1B, ARK2C, ARK2N, ARL14EP, ARL4C, ARL5B, ARL6IP6, ARNT2, ARRDC3, ARX, ASB12, ASB17, ASB3, ASCC3, ASCL1, ASNSD1, ASPHD2, ASPM, ASTN1, ASTN2, ATF5, ATG10, ATIC, ATP10B, ATP11A, ATP12A, ATP13A5, ATP23, ATP2B1, ATP4B, ATP6AP2, ATP6V0A2, ATP6V0D2, ATP8A1, ATP8A2, ATP9B, ATRNL1, ATXN1, ATXN7L1, ATXN7L3B, AUTS2, AVPR1A, AXDND1, AXIN2, AZIN1, B3GALNT1, B3GALNT2, B3GALT1, B3GALT2, B3GALT5, B3GNT2, BAAT, BAGE3, BAIAP2L2, BAK1, BANK1, BANP, BARD1, BARHL2, BBOX1, BBS9, BBX, BCAR3, BCAS3, BCAT1, BCHE, BCKDHB, BCL10, BCL11B, BCL2A1, BCL2L14, BDH1, BEND5, BET1, BFSP2, BIN1, BIVM, BLVRA, BMAL1, BMP10, BMP2, BMPER, BMPR1B, BNC2, BNIP3, BOC, BOD1L2, BPIFB2, BPNT2, BRDT, BRINP1, BRINP2, BRINP3, BTBD3, BTBD9, BUB3, BUD13, C10orf90, C11orf42, C11orf71, C11orf87, C11orf91, C11orf96, C12orf42, C13orf42, C16orf82, C18orf54, C19orf25, C1D, C1QL3, C1QTNF4, C1QTNF7, C1orf21, C1orf87, C20orf203, C3orf80, C4orf17, C4orf33, C5orf63, C6, C8orf34, C8orf48, C9orf72, CA10, CA8, CAAP1, CAB39, CABCOCO1, CABS1, CACHD1, CACNA1B, CACNA1C, CACNA1D, CACNA1E, CACNA2D1, CACNB4, CACNG3, CACNG8, CADM1, CADM2, CADPS, CADPS2, CALCR, CALML5, CALN1, CAMK1G, CAMK4, CAP2, CAPN12, CAPN2, CAPN8, CAPSL, CAPZA2, CAPZA3, CARNMT1, CAST, CAVIN2, CAVIN4, CBLB, CBLN2, CBR4, CBY2, CC2D2A, CCDC102B, CCDC112, CCDC117, CCDC141, CCDC148, CCDC150, CCDC178, CCDC179, CCDC196, CCDC24, CCDC34, CCDC50, CCDC59, CCDC6, CCDC71L, CCDC80, CCDC81, CCDC85A, CCK, CCKBR, CCM2, CCN4, CCNA1, CCNG1, CCNY, CCSER1, CCSER2, CCT6B, CD109, CD200, CD200R1L, CD226, CD28, CD36, CD47, CD8A, CDC14C, CDC40, CDC42BPB, CDC42EP3, CDC42EP4, CDCA7L, CDH10, CDH11, CDH12, CDH13, CDH18, CDH2, CDH20, CDH23, CDH4, CDH5, CDH6, CDH7, CDH8, CDH9, CDIN1, CDK14, CDK15, CDK5RAP2, CDK6, CDKAL1, CDKL4, CDKN2AIP, CDKN3, CDYL, CELF4, CEMIP2, CENPC, CENPF, CENPW, CEP128, CEP162, CEP44, CER1, CERS3, CES1, CFAP126, CFAP20DC, CFAP221, CFAP418, CFAP61, CFHR2, CFHR3, CFTR, CGGBP1, CGNL1, CHI3L2, CHRM2, CHRM3, CHRM4, CHSY3, CILP2, CISD1, CITED1, CLDN14, CLDN2, CLDN23, CLEC14A, CLEC3B, CLEC4E, CLIC5, CLINT1, CLIP2, CLNK, CLOCK, CLPTM1L, CLRN1, CLSTN2, CLVS1, CLVS2, CLYBL, CMAS, CMBL, CMTM3, CNBD1, CNDP1, CNDP2, CNGA3, CNGA4, CNKSR2, CNNM1, CNOT2, CNTN3, CNTN4, CNTN5, CNTNAP2, CNTNAP4, CNTNAP5, COBLL1, COL11A1, COL12A1, COL13A1, COL19A1, COL21A1, COL22A1, COL25A1, COL26A1, COL28A1, COL4A1, COL5A2, COL6A2, COL9A1, COLEC12, COMMD8, COPS8, CORIN, CORO2B, COX18, COX20, COXFA4, CPA6, CPLX2, CPM, CPN2, CPNE4, CPNE8, CPO, CPT1C, CPXCR1, CR1L, CRABP1, CRACD, CRB1, CRBN, CRIM1, CRIP3, CRISP1, CRISPLD1, CSGALNACT1, CSMD1, CSMD2, CSMD3, CSNK1A1L, CSNK1G1, CSNK2A3, CSTF2T, CT83, CTAGE1, CTIF, CTNNA2, CTNNB1, CTNND2, CTRB2, CTTNBP2, CTXN3, CUBN, CWC22, CWF19L1, CWF19L2, CXADR, CXCR4, CXXC4, CYLC2, CYP26B1, CYP2C9, CYP2D7, CYRIA, CYTH3, CYTH4, CYTIP, DAB1, DAB2, DACH1, DACT1, DACT2, DAD1, DAOA, DAPK2, DAW1, DAZL, DCAF12L2, DCAF4L1, DCAF4L2, DCAF8L1, DCBLD1, DCBLD2, DCC, DCDC1, DCHS2, DCLK2, DCP2, DCT, DCX, DDHD1, DDI1, DDX1, DDX10, DDX18, DDX4, DDX47, DECR1, DEK, DEMA1, DENND2B, DENND4C, DENND5B, DEPDC1, DGKB, DGKD, DGKG, DGKI, DHFR2, DHRS3, DHX15, DHX36, DIAPH3, DICER1, DIO2, DIPK2A, DISP1, DKK1, DKK2, DLC1, DLG2, DLG5, DLGAP1, DLK1, DMAC1, DMD, DMRT2, DMRTA1, DMRTB1, DMXL2, DNAAF10, DNAH11, DNAH14, DNAH5, DNAH6, DNAJB9, DNAJC1, DNAJC15, DNALI1, DNER, DNM3, DOCK10, DOCK4, DOCK8, DPH6, DPP10, DPP4, DPPA3, DPY19L2, DPYD, DRC8, DRD2, DSC1, DSCAML1, DSEL, DTL, DTNA, DTWD2, DUSP10, DUSP26, DUSP6, DYNC1I1, DYNC1LI1, DYNC2H1, DYNLRB2, DYRK2, DZIP1, DZIP3, E2F3, E2F7, E2F8, EBF1, EBF2, EBI3, EBLN1, ECRG4, EDIL3, EDN1, EDN2, EDN3, EDNRA, EDNRB, EEA1, EEF1E1, EEF2KMT, EFCAB14, EFNA5, EFNB1, EGFLAM, EHF, EHMT1, EIF2AK3, EIF3H, EIF3M, EIF4E, EIPR1, ELAPOR2, ELAVL2, ELAVL4, ELMO1, EMC2, EMCN, EMILIN2, EML1, EMP2, ENO1, ENOSF1, ENPP1, ENTPD1, ENTREP1, EPAS1, EPB41L2, EPB41L3, EPG5, EPHA10, EPHA3, EPHA4, EPHA6, EPHA7, EPHB1, EPO, EPS8, ERBB4, ERBIN, ERC1, ERC2, ERCC6L2, ERG28, ERGIC2, ERI3, ERICH3, ERMN, ESM1, ESR1, ESRRG, ETAA1, ETNK1, ETNPPL, ETS1, ETV1, EVX1, EXOC6, EXOC6B, EXOG, EXOSC9, EXT1, EXTL1, EYA4, EYS, FABP12, FABP5, FAM110B, FAM124A, FAM124B, FAM133A, FAM135B, FAM13C, FAM163A, FAM170A, FAM171A1, FAM174A, FAM174B, FAM180A, FAM181B, FAM184A, FAM20A, FAM3C, FAM47B, FAM76B, FAM78B, FAM9C, FANCL, FANK1, FAP, FAR2, FAT1, FAT3, FAXC, FBN1, FBN2, FBP2, FBXL13, FBXL17, FBXL7, FBXO33, FBXO34, FBXO36, FBXO4, FBXW12, FER, FERD3L, FERMT1, FGF10, FGF12, FGF13, FGF14, FGF20, FGF7, FGFR2, FHDC1, FHIP1A, FHL2, FIGN, FILIP1, FIRRM, FLI1, FLRT2, FLRT3, FLYWCH2, FMN2, FMO4, FMR1, FNDC1, FNIP1, FOCAD, FOXB2, FOXC1, FOXK1, FOXL2, FOXN4, FOXP1, FOXP2, FRAT1, FREM1, FREM2, FREM3, FRG1, FRMD4B, FRRS1L, FRY, FRYL, FRZB, FSCB, FSD1, FSHR, FSIP2, FSTL1, FSTL5, FTMT, FTO, FUT8, FUT9, FYB2, FYN, FZD1, FZD8, GAB1, GAB2, GABRA2, GABRB1, GABRB2, GABRG1, GABRG2, GABRP, GADL1, GALC, GALNT10, GALNT13, GALNT15, GALNT2, GALNT7, GALNTL6, GALR1, GAP43, GAREM1, GASK1B, GATA3, GATB, GBE1, GBP6, GC, GCFC2, GCNT2, GCNT3, GDF10, GDNF, GDPD5, GEM, GFRA1, GFRA2, GFRA4, GGPS1, GHITM, GHR, GIMD1, GJA1, GJB5, GLCCI1, GLDN, GLI2, GLI3, GLP2R, GLRA1, GLRA3, GLRB, GLRX3, GLT1D1, GLUD2, GLUL, GMDS, GMNC, GMPR, GNA12, GNA14, GNAI1, GNAI3, GNAL, GNAS, GNB4, GNG4, GOLGA7, GOLM1, GORAB, GOT2, GP2, GPAM, GPATCH2L, GPC5, GPC6, GPD2, GPM6A, GPR137C, GPR149, GPR176, GPR19, GPR26, GPR37, GPR39, GPR45, GPR78, GPT2, GRAMD2B, GRB14, GREB1, GRIA1, GRIA3, GRIA4, GRID1, GRID2, GRIK2, GRIK3, GRIN2B, GRM1, GRM3, GRM7, GRM8, GSC, GSDMC, GSG1, GTPBP10, GUCY1A1, GUCY1A2, GULP1, GYPA, GYPB, GYPC, HABP2, HACD2, HACE1, HAL, HAPLN1, HAS2, HCN1, HDAC2, HDAC7, HDAC9, HDGFL1, HECTD2, HECW2, HES1, HEY1, HGF, HHIPL2, HHLA1, HIBCH, HINT1, HLF, HLX, HMCN1, HMGCLL1, HMHB1, HNF1B, HNMT, HNRNPA3, HNRNPAB, HNRNPD, HNRNPM, HNRNPR, HOMER2, HPCAL1, HPGDS, HPS1, HRH4, HS3ST1, HS3ST3A1, HS3ST4, HS3ST5, HS6ST1, HS6ST3, HSBP1, HSD17B4, HSF2, HSP90AA1, HSPB3, HSPB8, HTR1A, HTR1B, HTR1F, HTR2A, HTR7, HYAL4, HYDIN, IBTK, ICA1, ID2, IDO2, IDS, IER5, IFI44L, IFIT1B, IFITM5, IFRD1, IFT80, IGF1R, IGFBP1, IGFBP3, IGFBP7, IGLL1, IGSF10, IGSF5, IGSF8, IKBKE, IKZF1, IKZF2, IL12RB2, IL15, IL16, IL17F, IL1RAPL1, IL1RAPL2, IL23R, IL26, IL7, IL9, IMPA1, IMPG1, IMPG2, INHBA, INPP4B, INSC, INTS10, INTU, IPCEF1, IPMK, IPO5, IPO8, IQCJ-SCHIP1, IQGAP2, IRAK1BP1, IRAK3, IRF2BPL, IRS2, IRX1, IRX3, IRX6, ISL1, ITGA1, ITGA8, ITGA9, ITGB1, ITGB5, ITGBL1, ITIH5, ITM2A, ITM2B, ITPKA, ITPR1, ITPRID1, ITSN1, IZUMO3, JADE1, JAG1, JARID2, JMY, KANSL1L, KARS1, KATNAL1, KAZN, KBTBD8, KCMF1, KCNA4, KCNAB1, KCNB2, KCND2, KCNH1, KCNH2, KCNH5, KCNH7, KCNH8, KCNIP3, KCNIP4, KCNJ2, KCNJ3, KCNJ5, KCNK13, KCNK2, KCNMA1, KCNMB2, KCNN2, KCNQ3, KCNQ5, KCNS3, KCNT2, KCNU1, KCNV1, KCNV2, KCTD15, KCTD3, KDM4C, KHDRBS2, KHDRBS3, KIAA1217, KIF12, KIF13B, KIF21A, KIF26B, KIF2A, KIF2B, KIF4B, KIF5B, KIFAP3, KIFC3, KIRREL3, KISS1, KITLG, KIZ, KL, KLF12, KLF3, KLF4, KLF5, KLF6, KLF7, KLHL13, KLHL14, KLHL29, KLHL31, KLRC1, KY, KYNU, LAMA2, LAMA4, LAMP5, LANCL3, LATS2, LAYN, LBH, LBR, LCA5, LCLAT1, LCORL, LCP1, LDB2, LDLRAD3, LEF1, LGSN, LHFPL6, LHX1, LHX5, LHX8, LHX9, LIG4, LIMCH1, LIN7A, LINGO1, LINGO2, LIPF, LMO3, LMO7, LMOD2, LMX1A, LMX1B, LNPEP, LONRF2, LONRF3, LOX, LPAR1, LPIN1, LPIN2, LPP, LRATD1, LRATD2, LRBA, LRCOL1, LRFN2, LRFN5, LRIG1, LRIG3, LRMDA, LRP12, LRRC15, LRRC17, LRRC20, LRRC40, LRRC4C, LRRC55, LRRC7, LRRC72, LRRC74A, LRRIQ1, LRRIQ3, LRRK2, LRRN1, LRRN3, LRRTM1, LRRTM3, LRRTM4, LRTM1, LSAMP, LSM3, LSM6, LTA4H, LTBP1, LTBP2, LURAP1L, LUZP2, LY96, LYPD1, LYPD6, LYPD6B, LYST, LYZL2, LYZL4, LZTS1, M1AP, MAB21L4, MACF1, MACIR, MACROD2, MAD2L1, MAF, MAFF, MAGEA11, MAGEA4, MAGEA8, MAGEB16, MAGEB18, MAGEB2, MAGEF1, MAGEL2, MAGI1, MALT1, MAML3, MAMLD1, MAN1A1, MAN2A1, MANBAL, MANEA, MAP10, MAP1B, MAP2, MAP3K13, MAP3K4, MAP3K5, MAP3K7, MAP7, MAP9, MAPK10, MARCKS, MARK1, MAST4, MAT2B, MATCAP2, MATN2, MB21D2, MBL2, MBNL1, MBNL2, MBOAT1, MBP, MBTPS2, MC4R, MCC, MCTP2, MDFIC, MDGA2, MDH1, ME3, MECOM, MED12L, MED30, MED4, MEDAG, MEF2C, MEIS1, MESD, MET, METTL13, METTL15, METTL4, MFGE8, MFSD1, MFSD2B, MFSD6, MFSD6L, MGAM, MGAT4C, MGAT5, MICAL2, MINAR1, MINDY3, MIS18BP1, MKI67, MKLN1, MKRN2OS, MLLT10, MLN, MLYCD, MME, MMP13, MMP16, MMRN1, MMUT, MPHOSPH6, MPZL1, MRC2, MRGPRX1, MROH2B, MROH9, MRPL13, MRPL15, MRPL19, MRPL46, MRPS28, MRPS30, MRTFB, MSI1, MSI2, MSR1, MT1H, MTBP, MTDH, MTERF1, MTF2, MTMR8, MTNR1A, MTNR1B, MTSS1, MTUS2, MUC7, MX2, MYH11, MYL1, MYLK3, MYO10, MYO15A, MYO16, MYO1B, MYO3B, MYOC, MYOCD, MYOF, MYOM2, MYPN, MYRIP, MYT1L, MZT1, NAALAD2, NAALADL2, NAB1, NAF1, NALCN, NALF1, NAP1L3, NARS2, NAT10, NAV3, NBAS, NCAM1, NCKAP5, NDFIP1, NDFIP2, NDN, NDST3, NDST4, NEB, NEBL, NECAB1, NEDD1, NEDD4, NEDD9, NEFL, NEGR1, NEIL3, NEK10, NEK11, NEK7, NELL1, NELL2, NEO1, NET1, NEURL1B, NFASC, NFATC1, NFE2L3, NFIA, NFIB, NFKB1, NFKBIA, NFXL1, NGF, NHLRC3, NHS, NHSL1, NIBAN1, NINL, NIPA2, NIPSNAP3A, NKAIN2, NKAIN3, NKX2-2, NKX2-5, NKX2-8, NKX6-1, NLGN1, NLGN4X, NLGN4Y, NMBR, NMD3, NMNAT3, NMUR2, NNMT, NOBOX, NOCT, NOD1, NOL4, NOS1, NOVA1, NOX3, NOX4, NPAS3, NPNT, NPSR1, NPTXR, NPVF, NPY, NR1D2, NR1H4, NR3C1, NR3C2, NR4A2, NR4A3, NR5A2, NRAP, NREP, NRG1, NRG3, NRG4, NRL, NRN1, NRP2, NRXN1, NRXN3, NSFL1C, NSMAF, NT5C1B, NT5E, NTAN1, NTM, NTN1, NTNG1, NTRK2, NTRK3, NUAK1, NUBP1, NUDT12, NUF2, NUP133, NUP35, NUS1, NWD2, NXN, NXNL2, NYAP2, OAS2, OC90, ODC1, ODF4, OGFRL1, OLFM3, OLFM4, OLFML3, ONECUT1, OPA1, OPCML, OPRK1, OPRM1, OPTC, OPTN, OR10AG1, OR1B1, OR51B6, OR51V1, OR52E6, OR52J3, OR52K2, OR5A2, OR5K3, OR5T1, OR6F1, OR6V1, OR6Y1, OR9Q1, ORM1, OSBPL10, OSBPL1A, OSBPL3, OSBPL6, OSBPL8, OSR1, OSTF1, OSTN, OTOGL, OTOL1, OTOR, OTULINL, OXCT1, OXR1, P2RY1, P2RY14, P3H2, PABPC4L, PACRG, PAG1, PAK3, PAK5, PALLD, PALM2AKAP2, PALMD, PAM, PANK3, PAPOLA, PAPOLB, PAPPA, PAPPA2, PAPSS1, PAQR3, PARD3, PARD3B, PARL, PARP8, PARPBP, PATJ, PAX2, PAX6, PBDC1, PBOV1, PBX1, PCCA, PCDH10, PCDH15, PCDH17, PCDH18, PCDH20, PCDH7, PCDH9, PCDHGC3, PCGF5, PCLO, PCMTD1, PCNX1, PCNX2, PCSK2, PCSK5, PCSK9, PDCD6IP, PDE10A, PDE11A, PDE3A, PDE4B, PDE4D, PDE5A, PDHA2, PDIA4, PDK4, PDSS2, PDZD2, PDZRN3, PDZRN4, PELI2, PEX2, PEX5L, PF4, PGK1, PGR, PGRMC2, PHETA1, PHF14, PHF19, PHF21B, PHF3, PHKB, PHLDA1, PHLPP1, PHTF2, PHYHIPL, PIAS4, PICALM, PID1, PIEZO2, PIGK, PIK3C2A, PIK3C3, PIK3CG, PIK3R1, PIK3R6, PIKFYVE, PIN1, PIP5K1B, PIRT, PITX2, PJA1, PKHD1, PKIA, PKIB, PKM, PKN2, PKNOX2, PLA2G4A, PLAG1, PLB1, PLCB1, PLCB4, PLCG2, PLCL1, PLD1, PLD5, PLEK2, PLEKHA5, PLEKHA7, PLEKHG3, PLET1, PLK2, PLK4, PLOD2, PLPP3, PLPP7, PLPPR1, PLPPR5, PLRG1, PLSCR4, PLSCR5, PLXDC2, PLXNA2, PLXNA4, PMCH, PMP2, PNPT1, PODXL, POF1B, POFUT3, POLR2F, POM121L12, POT1, POTEC, POU2AF2, POU2AF3, POU3F2, POU3F3, POU4F1, POU4F2, POU4F3, POU6F2, PPARGC1A, PPARGC1B, PPFIA2, PPM1A, PPM1H, PPM1L, PPME1, PPP1R15B, PPP1R16B, PPP1R3A, PPP2R2A, PPP2R2B, PPP2R3A, PPP2R5A, PPP3CA, PPP4R1, PPP4R3C, PRAG1, PRDM1, PRDM14, PRDM6, PRDM9, PRELID2, PREX2, PRICKLE1, PRIM2, PRKAR2B, PRKG1, PRKN, PRL, PRLH, PRLR, PRM1, PRMT6, PRMT8, PRNP, PROKR2, PROS1, PROSER1, PROX1, PRPF18, PRR16, PRR20D, PRRC2C, PRSS1, PRTFDC1, PRTG, PRUNE2, PSAT1, PSD3, PSD4, PSIP1, PSKH2, PTBP2, PTCHD4, PTER, PTGER4, PTGFR, PTGR3, PTGS2, PTH2R, PTHLH, PTN, PTPN14, PTPN20, PTPRC, PTPRD, PTPRJ, PTPRK, PTPRM, PTPRR, PTPRT, PTPRU, PTPRZ1, PUM3, PUS7L, PXDNL, PYDC2, PYROXD1, QKI, QRFPR, QTMAN, RAB20, RAB31, RAB38, RAB39A, RAB3B, RAB3GAP2, RAB3IP, RABGAP1L, RAD23B, RAD51AP2, RAET1L, RAG2, RAI14, RALB, RALGAPA2, RALYL, RAMP3, RAP1B, RAP2A, RAP2B, RAPGEF2, RARB, RASEF, RASGEF1B, RASGEF1C, RASSF10, RASSF3, RASSF8, RASSF9, RBBP8, RBFOX1, RBM20, RBM26, RBM33, RBM43, RBM46, RBMS1, RBMS3, RCAN2, RCN1, RD3, RDH14, RDX, REG3G, RELL1, RERGL, RFC3, RFPL4B, RFTN2, RFX3, RFXAP, RGMA, RGMB, RGS1, RGS13, RGS17, RGS18, RGS2, RGS21, RGS22, RGS3, RGS7, RGS9, RHOBTB3, RHPN2, RICTOR, RIMBP2, RIMS1, RIOX2, RIPK2, RIT2, RMP64, RND3, RNF112, RNF133, RNF144A, RNF180, RNF19A, RNF213, RNF217, RNF220, RNF43, RNLS, RNPC3, ROBO1, ROBO2, ROPN1L, ROR2, RORA, RORB, RP1, RPA3, RPA4, RPE, RPGRIP1, RPGRIP1L, RPH3A, RPL22L1, RPRM, RPS24, RPS29, RPS6KA2, RPS6KA3, RPS6KA6, RPS6KC1, RPSA, RPTOR, RREB1, RRP15, RSL24D1, RSPO4, RSU1, RTL3, RTP1, RTP4, RUBCN, RUNX1, RXFP2, RXRA, RYK, RYR2, S100A16, S1PR3, SALL1, SALL3, SAMD12, SAMD13, SAMD3, SASH1, SATB1, SATB2, SBK3, SC5D, SCAF8, SCEL, SCG2, SCHIP1, SCN2A, SCN3A, SCN5A, SCN7A, SCOC, SCRG1, SCYL3, SDK1, SDK2, SDSL, SEC16B, SEC24B, SEC63, SEL1L, SEMA3A, SEMA3C, SEMA3D, SEMA3E, SEMA5B, SEMA6A, SENP7, SERBP1, SERPINB13, SERPINE2, SERPINI1, SESN2, SESN3, SETBP1, SETD7, SFMBT2, SFRP2, SFRP5, SGCD, SGCZ, SGMS1, SGMS2, SGO1, SGPP2, SH2D4B, SH3BGRL, SH3BP5, SH3GL2, SH3RF1, SH3TC2, SHB, SHF, SHISA3, SHISAL2A, SHOC2, SI, SIK3, SIM1, SINHCAF, SIRPA, SIRT1, SIX3, SLAIN1, SLAMF1, SLC10A2, SLC10A7, SLC12A2, SLC13A1, SLC14A2, SLC15A2, SLC15A5, SLC16A14, SLC16A7, SLC17A6, SLC18A1, SLC20A1, SLC22A23, SLC22A4, SLC24A5, SLC25A13, SLC25A26, SLC25A51, SLC26A7, SLC27A6, SLC28A3, SLC2A9, SLC30A8, SLC35A4, SLC35B3, SLC35D1, SLC35D2, SLC35F1, SLC36A1, SLC36A2, SLC38A6, SLC39A10, SLC44A5, SLC46A1, SLC46A2, SLC46A3, SLC4A4, SLC5A12, SLC5A7, SLC5A8, SLC6A15, SLC6A5, SLC6A6, SLC71A1, SLC7A13, SLC8A1, SLC8A3, SLC9A5, SLC9C2, SLCO1A2, SLCO1B3, SLCO2A1, SLCO3A1, SLCO4C1, SLCO6A1, SLF1, SLFN12, SLIT3, SLITRK1, SLITRK2, SLITRK6, SLX4IP, SMAD3, SMAD6, SMARCA1, SMARCA2, SMARCA5, SMARCAD1, SMC2, SMC6, SMIM15, SMIM21, SMIM31, SMOC2, SMPDL3A, SMTNL2, SNCA, SNED1, SNTB1, SNTG1, SNX16, SNX18, SNX29, SNX7, SOCS6, SORBS2, SORCS1, SORCS3, SORL1, SOSTDC1, SOX14, SOX2, SOX4, SOX5, SOX6, SOX9, SP3, SPACA1, SPACA9, SPAG17, SPAM1, SPANXN1, SPARC, SPATA16, SPATA18, SPATA19, SPATA31C2, SPATA31D1, SPATA7, SPATA9, SPATS1, SPIN2A, SPMIP3, SPMIP5, SPOCK1, SPOCK3, SPON1, SPP1, SPRED2, SPRR2B, SPRR4, SPRY2, SPRY4, SPSB1, SPTLC3, SPTSSB, SQSTM1, SRCIN1, SRD5A3, SREK1IP1, SRFBP1, SRGAP1, SRGAP3, SRP9, SRSF5, SS18, SST, SSTR1, SSTR2, SSTR4, SSX2IP, ST18, ST3GAL1, ST6GAL2, ST6GALNAC2, ST6GALNAC3, ST6GALNAC5, ST7, ST8SIA1, ST8SIA2, ST8SIA4, ST8SIA6, STAB2, STAC, STC1, STIM2, STK3, STK31, STK38L, STMN2, STON1, STON2, STPG2, STRIP2, STT3B, STX8, STXBP5L, STXBP6, SUCLG1, SUCO, SUFU, SUGCT, SULF1, SULT1B1, SULT6B1, SUMF1, SUMO3, SUN3, SUPT3H, SV2B, SVEP1, SYBU, SYCE1L, SYCP3, SYN2, SYN3, SYNDIG1, SYNDIG1L, SYNE1, SYT1, SYT10, SYT13, SYT16, SYT4, SYT9, SYTL5, TAC1, TACC1, TACR3, TAF1L, TAF2, TAFA2, TAFA4, TANC1, TANK, TARS1, TAS1R2, TBC1D1, TBC1D15, TBC1D2, TBC1D32, TBC1D4, TBC1D5, TBC1D9, TBL1XR1, TBX1, TBX15, TBX18, TBX2, TBX3, TBXAS1, TCERG1L, TCF4, TCF7L1, TCF7L2, TCIM, TDRD3, TECRL, TEKT3, TENM2, TENM3, TENM4, TENT5A, TENT5B, TENT5D, TESPA1, TET2, TEX29, TEX35, TEX47, TEX9, TFAP2B, TFAP2D, TFDP2, TFEC, TFPI, TFPI2, TGFBR2, TGM3, THAP12, THBS1, THOC1, THSD4, THSD7A, THSD7B, THTPA, TIAM1, TIMP3, TINAG, TINCR, TIPARP, TIPE1, TJP2, TK2, TLE1, TLE3, TLE4, TLK1, TLL1, TLR3, TLR4, TM4SF18, TMC1, TMC2, TMCC1, TMCO5A, TMEFF2, TMEM100, TMEM106B, TMEM114, TMEM117, TMEM131L, TMEM132B, TMEM132D, TMEM135, TMEM140, TMEM154, TMEM158, TMEM161B, TMEM163, TMEM168, TMEM181, TMEM182, TMEM200A, TMEM200C, TMEM229A, TMEM232, TMEM233, TMEM242, TMEM254, TMEM26, TMEM38B, TMEM45A, TMEM47, TMEM65, TMEM71, TMPRSS11B, TMPRSS11D, TMPRSS11F, TMPRSS15, TMPRSS5, TMTC1, TMTC2, TMX3, TNFAIP2, TNFRSF11B, TNFRSF21, TNFSF11, TNNI3K, TNP1, TNR, TNRC18, TNS3, TNS4, TOB1, TOM1L1, TOP1, TOP2B, TOPAZ1, TOX, TOX2, TP53BP2, TP63, TPBG, TPD52L3, TPK1, TPO, TPRG1, TRABD2B, TRAM1L1, TRAPPC10, TRAPPC9, TRDN, TREM2, TRERF1, TRIB1, TRIB2, TRIM32, TRIM42, TRIM43, TRIM55, TRIM7, TRIO, TRMT9B, TRPA1, TRPC4, TRPC5OS, TRPC6, TRPC7, TRPM3, TRPS1, TSEN15, TSHZ2, TSKU, TSLIG3B, TSLP, TSNARE1, TSPAN12, TSPAN17, TSPAN5, TSPAN8, TTBK1, TTC14, TTC29, TTC7B, TTLL9, TTYH2, TUBE1, TUSC3, TUT7, TWF1, TWIST1, TXLNB, TXLNG, TXN2, TYR, TYRP1, TYW5, UBE2E1, UBE2E2, UBE2E3, UBE2K, UBE2NL, UBE2T, UBE2V2, UBR4, UCHL5, UFL1, UFM1, UGCG, UGT2A3, UGT8, UHRF2, UIMC1, ULK4, UNC13C, UNC5D, UNC80, UPK1B, UPK2, UPP2, USF3, USH2A, USP15, USP47, USP6NL, USPL1, UTF1, UTP18, UTRN, UTY, VAMP8, VASH1, VAV3, VCAN, VEGFC, VEPH1, VGLL2, VGLL3, VGLL4, VIPR2, VPS13B, VPS13D, VPS37A, VPS41, VRK1, VRK2, VSTM4, VSTM5, VWA1, VWC2, VWC2L, VWF, WARS1, WARS2, WDR11, WDR27, WDR48, WDR49, WDR64, WDR72, WDR75, WDR81, WEE1, WIPF3, WNK3, WNT4, WNT5A, WSCD2, WWOX, WWTR1, XCL1, XDH, XIRP2, XKR4, XPR1, XRCC4, XRN2, XYLT1, XYLT2, YAE1, YTHDC2, YTHDF3, ZBBX, ZBTB10, ZBTB20, ZBTB7C, ZC2HC1A, ZC3H12C, ZC3HAV1, ZEB2, ZFC3H1, ZFHX4, ZFP42, ZFPM2, ZFR, ZHX2, ZIC1, ZIC3, ZIC4, ZMAT3, ZMAT4, ZMYM4, ZNF133, ZNF185, ZNF267, ZNF280D, ZNF326, ZNF365, ZNF366, ZNF385A, ZNF385B, ZNF385D, ZNF407, ZNF423, ZNF436, ZNF462, ZNF518B, ZNF521, ZNF532, ZNF586, ZNF608, ZNF611, ZNF621, ZNF697, ZNF703, ZNF704, ZNF706, ZNF804A, ZNF827, ZNF90, ZP3, ZPLD1, ZSWIM2, ZWINT
